Paper: PMC8883231
Source: Rummagene, which extracts columns of genes from supplementary tables. Genes are given as human symbols even where the study used another organism, and not in the table's order.

Column: DataSheet2.docx-0-Genes
Caption: Click here for additional data file
Genes (31): ADAM17 AXL BIRC2 BIRC3 BRAF BRD4 CASP8 CDC37 CYLD FADD FAS IPMK ITPK1 MLKL PARP1 PELI1 PGAM5 RIPK1 RIPK3 SP1 TICAM1 TLR3 TLR4 TNF TNFAIP3 TNFRSF1A TRADD TRAF2 TRAF5 UHRF1 ZBP1
